Paper: PMC6691750
Gene lists read by software from the paper's tables and supplementary files (Rummagene). Names were converted to human gene symbols, whatever the organism studied; row order is not kept.

Column: medscimonit-25-5801.nxml--Gene
Caption: ultimately selected. All 42 SNVs were distributed among 39 SNV sites within 34 genes (**Table 6**)  Candidate single nucleotide variants (SNVs) selected by Baylor’s pipeline method with the allelic frequency represented as 0 in the control groupESP 6500 siMTHFRPLOD1LHX4CYP1B1ABCG8M1APHS6ST1IL17RDMORC1DNAH5HSD17B4CYP21A2HLA-DQB1BRD2HLA-DPB1IGF2RDNAH11FKBP6CFTREPHX2ARID5BPOLR3ANLRP14H1FNTTEP1CYP19A1CYP1A1POLG12-SepPRM2ALOX15KLHL10XRCC1SONAR
Genes (34): ABCG8 ALOX15 AR ARID5B BRD2 CFTR CYP19A1 CYP1A1 CYP1B1 CYP21A2 DNAH11 DNAH5 EPHX2 FKBP6 H1-7 HLA-DPB1 HLA-DQB1 HS6ST1 HSD17B4 IGF2R IL17RD KLHL10 LHX4 M1AP MORC1 MTHFR NLRP14 PLOD1 POLG POLR3A PRM2 SON TEP1 XRCC1
